Paper: PMC12823825
Source: Rummagene, which extracts columns of genes from supplementary tables. Genes are given as human symbols even where the study used another organism, and not in the table's order.

Column: Table_4.XLSX-TE3_Left_and_right_rhesus_macaq-gene
Genes (1068): TLE4, CYBB, IFIT2, DMTF1, CSF1, SIGIRR, PSMB8, PDLIM2, CHRDL1, SMTN, CPNE2, PRKACA, C2, CYTIP, SHFL, CDC42EP1, PIK3AP1, PPP2CB, PID1, ITFG2, ABCA3, LCP2, RAPGEF5, NRP1, WARS1, OTUD7B, ALDH9A1, ZNF362, LGALS3, LTB, NR4A1, LMO3, H3-3B, CPA3, GRK5, HECW2, ECE1, S100A16, HERPUD1, RASSF8, AHNAK, COL6A3, LYZ, ST13, TACSTD2, TCF21, HPN, MICAL2, C1S, NXN, ARHGEF26, CRIM1, PREX2, CFD, C5orf24, MYO1B, JCHAIN, CLEC14A, NKD1, MCF2L, RAMP3, GNG2, MDK, SNTB1, SH2D3C, FUCA1, TES, DPT, RFTN1, PAWR, MYH10, TPM2, IFT80, EFCC1, MAST4, DRAM1, SYVN1, ACTN4, ETV1, CXCL12, MAP3K1, AKNA, PRR5L, NKD2, LIFR, FHL1, SDC1, COL6A1, BCAM, MAN1C1, PEA15, SYK, POR, PXMP4, TBX2, NFIA, GUCY1A2, DOCK9, APCDD1, ITM2C, PRCP, USP3, TNNC1, DBNDD2, TIE1, TJP1, PPP1CC, JUP, IL7R, DPYSL3, CAV1, TBC1D10C, FBP1, AFAP1L1, LFNG, IFI44, KCNMB1, OCLN, NCKAP1L, TMOD3, SMC4, JAM2, STXBP6, MCAM, PPP1R12B, CP, ANXA4, GOLM1, PHACTR2, CLDN7, WIPF1, ALCAM, AFDN, NET1, ABCD3, FGF7, ARHGEF15, ARL4C, SYNPO2, SNX14, ERRFI1, SLMAP, PTPN14, KITLG, PLA2G4C, TIMP3, LCP1, NUCB2, SELENBP1, GATA2, PGM5, DHCR24, YAP1, NEK6, TAMALIN, RAB12, ZDHHC2, HBD, PHEX, ADRB2, PDGFD, RASIP1, MEF2C, EFNA1, ARHGAP30, RIN2, TRAM1, C14orf132, CORO1C, EPCAM, CBLB, PKDCC, LAPTM5, EDNRA, LIMD1, ITGA3, HEG1, MSI2, SHANK3, BHLHE40, C3, BCL3, ERN1, SNRK, NPDC1, EVI2B, DCBLD2, EPAS1, DENND2A, FOXF1, SMAP2, ATP6V1B2, KLF5, CAMK2G, TPRG1L, DOK4, TAP2, APOL2, TACC2, RXRA, DOCK4, SOX18, ZSCAN18, VPS13A, SLC39A8, THBD, IGFBP2, MMP2, CD53, SLC34A2, LPAR1, RHOJ, TBX3, ZRANB1, PCDH12, B2M, CTDSPL, ZNF503, SFTPC, ACTN1, ARHGDIB, SNX29, HIP1, PRICKLE2, FSTL1, NCSTN, FMO2, JUND, SPARCL1, RGS5, MAP1B, CRIP1, CFL2, ST6GALNAC5, ZMYND11, SLC12A2, EHD4, ITGB2, IGFBP6, CADM4, COL1A1, TMEM125, CPEB4, SYNE2, NOVA2, GPRC5A, SELENOH, MUC1, CFLAR, TNFAIP1, LY6E, MYO5B, DMPK, CRYAB, MAB21L4, RAP1A, PLP2, KLF13, ZNRF3, KDR, PPIB, PKIG, PLK2, PPP3CC, TNS3, ELF3, S100A9, CD164L2, SLC39A7, EDEM1, PRKAR2B, YIF1A, UCP2, ITGBL1, SKIL, C1QC, PPP1R16A, TUT7, PAK4, CYTH3, CAVIN3, DLL4, RHOC, CLDN18, TWSG1, LTBP4, SPRYD3, RRAS, CASP2, COPG2, DUSP3, SEMA6A, ANKRD29, TMED3, MRFAP1, SMURF2, BEX4, MCC, RILPL1, PGM3, PHLDB2, LLGL2, DAAM1, KRT7, NCOR2, MAP2, DMD, ZNF385B, ENO1, IFI30, ST3GAL5, CCL5, GSN, FBXW5, NR1H2, CBX7, PTPRM, NKX2-1, UBAC2, FMNL1, FBLN5, SYNPO, SVIL, PER1, PTGDS, SHE, TGFBR3, SH3KBP1, PLCD1, CLTB, EHD2, CNOT6L, RASSF3, LBH, LPP, CMIP, TEF, CYYR1, SPNS2, SUMF2, CD151, SASH3, DISP1, STK17B, UBE2J1, TNFSF10, FCER1G, MORC2, BEX3, XBP1, CA4, CADPS2, GIMAP7, SEC11C, MINDY2, FAM114A1, PFN2, SMPD1, SEPTIN5, PRKG1, ATP6V0E2, ZNRF2, PAPSS2, SLC6A4, COL12A1, ARHGAP29, RESF1, STARD10, BCAT1, DCHS1, CAVIN2, ASAH1, TBC1D9, CSK, WWTR1, KLF2, NKG7, ZEB1, SEMA3E, ANXA3, KIFC3, FXYD1, SPTAN1, CGNL1, RGL1, TRAK2, RGS7BP, RAB3D, CDKN1C, KPNB1, ANTXR2, CNTRL, EGFL7, ABCA1, ERG, IFI6, CALD1, RALA, GRN, DKK3, PPP2R5B, LIMS2, ACVRL1, MCTP2, PIK3R3, IFIH1, NEBL, SESTD1, SLC15A3, TNFSF13, CCDC6, RHOF, LRP4, JCAD, PTPRG, MDM2, PDGFB, TGFB2, ATP6V1A, AMOTL1, FABP4, DOT1L, TNS1, CDKL5, PAG1, PCDH1, PRDM1, TPPP, JDP2, STK4, PLXNC1, DAAM2, ACE, HMCN1, ITGA9, MAF, ANOS1, DRAM2, CIITA, PTPN1, MPEG1, ATP8A1, ST6GAL1, HSPB8, CLEC2B, STK38L, COPZ2, ITM2A, GPNMB, MRTFB, CAV2, BCL2L1, SPI1, LMO7, SGK1, MTIF2, TLNRD1, MRC1, DOCK5, PHLDB1, SH3BP1, PTPN6, CCND1, NADK2, ASAP2, BAG2, SBSPON, SSR3, NTN4, ITGA8, COLEC12, FILIP1, GJA4, EMP2, COL1A2, TNFRSF12A, CASZ1, LTBP1, MTURN, ADAMTSL4, TC2N, ID1, NUDT8, STT3A, GIMAP4, IKZF1, C1orf115, CTSH, ETS2, CRIP2, ARHGEF17, ITGAX, SGPL1, HSPB1, AQP4, CTTN, RAB11FIP1, CHST3, MEGF6, IRX2, AQP5, PADI2, ADGRL2, COTL1, CDK6, TXNDC5, ATOSA, TMEM245, PRKCZ, UBALD2, SOX4, ECSCR, SLC25A4, CREB5, KIF5B, SLC38A2, DIXDC1, MAP3K11, SAP18, NR2F1, FARP1, TMOD1, DGKA, BCR, AKAP9, CCDC80, PLCB2, ELMO1, RAMP2, TANC1, RUNX1, PPDPF, TAP1, CCDC68, IL6R, CDH13, TRIM22, TMEM204, EVL, LIPA, FEM1B, HLX, ITGB1, LPCAT1, CALU, SLC26A5, UBE2L6, DIPK2A, COL4A5, ZNF532, CUX1, FAM20B, COQ10B, SAMD4A, TMBIM4, ARHGAP25, NEDD4L, FCGRT, SLFN5, RGCC, TAX1BP3, ZCCHC24, SEL1L, KANK3, GPC3, AGA, RIPOR1, RTKN2, PAM, NCK1, UBTF, SPTBN1, VIPR1, FAM76B, BCL6B, CTNNAL1, ACKR3, CSTF2T, SCN1B, C19orf33, NPNT, SAMHD1, FEZ1, AKT1, KANK2, MYO1C, TOLLIP, PIK3CD, FZD4, WFS1, KLF3, INF2, SCEL, NHERF2, SIVA1, BMP1, TMEM176B, CDKN2B, CRTC3, RIGI, CCND2, EFHD2, VAV1, DDR2, BCL2L2, LCK, COL5A1, CCDC88C, COL3A1, PRKCQ, PITPNM2, NPR1, NOL4L, GASK1B, RASA2, DMXL2, CADM1, DUSP1, SMAD9, SEMA3F, STK10, WWC3, TSPAN18, NLRC5, CLIC3, L3MBTL3, CHD7, CORO1A, ITGA6, IL2RG, CD68, CEMIP2, ZAP70, TMTC1, SLCO2A1, PCGF2, SERPINB9, HOPX, TNXB, ZNF521, BTBD1, NTNG2, PTPRB, BTG1, PTPN21, PLCB4, C1orf122, MAPK3, P4HA2, ADRB1, PDE7A, HES1, ATAD2B, NDNF, ELOVL5, HCFC1R1, SVEP1, FAM167A, EPB41L5, EVA1B, SOX7, ATXN1L, AHR, VMP1, CMTM4, RECK, ENPP2, RNF216, EDNRB, RNASE1, MYO5A, CASKIN2, AGER, ATP1B3, PALM2AKAP2, STAT1, ADAMTS1, CARD10, LMAN1, EPS8L2, KIAA1217, MIB1, ANTXR1, CAMK2N1, GSTA3, AQP1, SEMA3G, ACTG2, TCIM, CCDC3, NEXN, ADGRL4, MS4A7, PTK7, NCF2, TCEAL1, ILK, PURB, ID2, MYL9, PTPRF, PDK4, TMEM25, TNS2, RSPO2, PDE4B, FERMT2, PDE1C, RASSF5, SOBP, CCNG1, EPSTI1, MYO1G, VAMP8, LMOD1, DLGAP4, STARD13, BAIAP2, MAP3K20, PRPSAP1, ERO1B, ITGB5, LGALS3BP, SPINT1, IFI16, ABLIM3, HYAL2, COL14A1, MAP4K1, THADA, PXN, SLC44A2, AGRN, TEAD1, CITED2, ID4, PALLD, TLN1, PALS1, ANKRD50, SFTPA1, SORT1, PGC, AHNAK2, MET, NSG1, RNF144B, MBD3, LAMP3, LAMB3, CXCR4, TXNIP, FBN1, GPRC5B, IL1R1, CDK14, DOCK11, CTSS, MAN1A1, DAPK3, BCL2L11, EXT1, TSPAN2, SFTPB, PDE4D, STXBP1, ERBB3, SLC44A1, ITPR2, WLS, CREB3, C1orf198, LDOC1, MAPKAPK3, ATOH8, PARVA, TBCB, CYB561A3, HHIP, THSD1, MYH14, ADIRF, CPVL, MYO6, PDZK1IP1, SLIT3, OGT, PMEPA1, CRISPLD2, LTBP2, P4HA1, ITIH5, RASGRP3, PRR15L, PLA2G1B, UHMK1, AMOTL2, MME, SEC61B, TINAGL1, CDC42BPG, ANAPC4, NPR3, CTSA, ZBTB16, C1R, TENT5C, USP54, LTA4H, KLF9, PARP8, HM13, EGFR, SLA, NDRG1, COBL, KLF4, IRF8, ATP2B1, NRP2, PXDC1, PCBP4, NCKAP5, HMBOX1, PLAC9, NOSTRIN, ADARB1, FN1, SPARC, TMEM47, CD109, CPEB2, RHOB, ABCC4, RELL1, KCNK3, SOCS3, SFTPD, TBX4, EML4, CGN, SCD5, CD36, SHANK2, ITGA4, CDH5, CA11, ME1, CD44, EFEMP2, DTNBP1, PLTP, TNIK, BTBD3, NOP14, ARHGAP44, DOCK6, MSRB3, CTSC, PPP4R3B, HLF, HCLS1, TMEM100, PPFIBP1, COL5A2, ARHGEF12, DOCK2, CD34, EFEMP1, VWA1, FGFR2, IRF1, PKD1, PDE5A, WWC2, CLDN5, CBX6, VCL, SLCO2B1, MFSD1, COL6A6, CNPY3, SERPINB6, FLNA, NPC2, ADGRF5, PTPRK, ESAM, MARCKS, ENTREP1, LRP5, WFDC2, IRX5, ARFGAP3, MYRF, CSF1R, TUB, SELENOP, KDSR, C7, EPB41L4B, PDGFA, SRF, TGFB1I1, SH3BP5, LIMCH1, DYNLRB1, RAC2, IRX1, TRAF3IP3, IDH1, UNC13D, MARCKSL1, CD163, MTHFR, CAPN2, JAK2, PRKCE, PTBP3, ELAPOR2, C11orf96, PPT1, APOE, HPCAL1, AQP3, SPRY2, LGALS1, ADAMTS8, TUBB6, SOD3, ZYX, NSF, LMCD1, C6orf62, SEC61A1, ZMYND8, PKD2, SLC6A6, ATF1, RASD1, QDPR, BMPR2, FAS, MAGI3, LUM, EPHX1, PPP1R14A, KIF1C, EML2, RHBDF1, ACSL4, LPL, MPDZ, MYO10, MYH11, PTP4A3, NCKAP1, ETV5, PSMB9, AUP1, ST8SIA4, ARHGAP23, PPP1CB, TEK, HK3, STIMATE, CXCL17, SPCS3, DMWD, CALCRL, DDAH2, USP15, EOGT, CYSTM1, RILPL2, SLC2A4RG, FAM111A, PRUNE2, ACTA2, PARP10, TSPAN12, VEGFA, SULT1A1, DENND2D, RNF115, ITPR3, DACH1, FGFR3, TNFRSF21, NFIC, IDO1, PAN2, CCM2L, PSMB10, C16orf89, C1QB, LRRFIP1, F11R, ALDH1A1, OSTF1, PRX, RAB3IP, SMAD6, SEC24A, MFGE8, TIA1, PTGR1, AEBP1, BHLHE41, CPED1, ZBTB1, PRDM6, S100A11, DNAJB4, CTSK, HSPA12B, DLC1, TPPP3, COL4A2, DAP, SMARCC1, GAS6, IKZF3, GALNT1, FBLIM1, RAB4A, MBNL3, CLIC5, GET1, EFNB2, S100A4, PIM3, ARRDC3, NDRG4, HRH1, PKN3, HPGD, GPR107, PECAM1, CSGALNACT1, AFAP1, ID3, CELSR1, AIF1, PHF19, SNX6, DAB2, MMP14, STX2, C1QTNF1, RALGPS2, SESN1, LDB2, TNRC18, NHSL3, MLLT1, SOX13, ERO1A, CYP4B1, KLRK1, ITGB6, G0S2, THRA, HMG20B, TRIOBP, SRGN, MAP3K6, ZBTB47

Column: Table_5.XLSX-TE4_Left_and_right_rhesus_macaq-gene
Genes (1490): MOSPD2, PIP4K2B, CREB5, PATJ, LSP1, SLC12A4, UGDH, NTN4, MBNL2, PRKCD, TNFSF13, TP53RK, BMP5, CNIH1, LRRFIP1, LLGL2, ENG, PKDCC, PAPSS2, HIF1A, AFDN, CDK2, FMNL1, FCER1G, MPDZ, OPTN, WDFY3, TBX2, PTGDS, PCIF1, CSF1, NSF, HBD, SOCS3, KCNMB1, CALCRL, RBPMS, FAM167A, METRNL, CD151, VARS1, EIF2D, CDK6, LAMB1, SH3D19, ZFTA, WDR37, ENTREP1, ZBTB4, NKD2, ITPR3, HK3, ERO1A, THBD, RASIP1, OSTM1, ERBB3, ITGBL1, VIPR1, AKAP12, JAK2, SPRYD7, MCTP2, RALGAPA2, URGCP, SPOCK2, NTNG2, GPRC5A, APBB2, RASD1, ZC3H7B, SOX7, UTRN, PLAC9, RGMB, TGFB1I1, TPPP, RTKN2, NISCH, MACROD1, CALD1, KALRN, SRC, LRP6, STARD10, NCAPD3, RAPGEF1, POGZ, MYO9A, ENPEP, ATP6AP1, SGMS1, SNN, DOCK11, TINAGL1, TWSG1, ATP13A4, KIAA1217, HSPE1, CCL5, DENND2A, NDNF, CHSY1, LCP2, PCDH1, PRDM6, SMAGP, SYNPO, SLC12A2, PRDX1, GPD1L, HMGN3, TES, APOL2, TEAD1, BCR, SFTPB, MYLIP, TRPS1, PTPN2, PSMB8, RUNX1, ELOVL5, DENND2B, ECSCR, MTHFD1, DNMT1, PLGRKT, PPP4R1, EHD2, ABHD2, CDC14A, CPA3, PGM1, TSPAN2, GAS6, NAB2, LIMK1, NEXN, DLL4, SELENBP1, CA11, ZEB1, SDC1, SPRY2, PTPRF, SLC25A39, GRN, CHST3, CD164L2, SMURF2, MTUS1, ZNF503, MTF1, TJP1, SESN1, DAPK2, TCF21, SLIT3, SLC25A27, RBMXL1, MAOA, CARD10, PARVB, DAP3, ATP5MC3, EFHD2, PRR5L, PRKCE, ZBTB20, ID2, IDO1, DPP9, ITPRID2, NHSL3, KATNAL1, MGAT1, IRF1, ELAPOR2, SOBP, SEMA4C, YES1, MPP1, CALCOCO2, ANKRD29, MOB1A, DYRK1B, VASP, RBPJ, ZSCAN18, SKI, TRIP10, TMEM100, POLD2, PHLDB1, ACVRL1, TMED5, ATP11A, CNN3, ETFB, DDAH1, EPRS1, DDIT4, CXCL17, ZC2HC1A, PHF2, DEDD2, IFT172, TOB1, PLPP1, HM13, MAP3K6, PRX, PIK3R3, CNPY3, STX10, ERI3, RAMP3, TSPAN12, MYL9, ZNF512B, SLC2A4RG, CDC42EP1, DACH1, SLCO2A1, C1QTNF1, TBKBP1, PICALM, BAIAP2, RIT1, RAB3IP, JUP, NHERF2, MORC4, FN1, PAK2, TANC2, MCF2L, CPT1A, MYL6, CLIP4, IFT80, GSE1, NPNT, KLF5, TUT7, BTG1, TUSC3, SERPINH1, HMGB2, CHD6, IRX3, MGAT2, KXD1, SFTPC, RASGRF2, OSMR, HLF, FOXF1, IRF8, MYO1D, MLLT3, TMED3, TMEM123, PLEKHA1, NCOR2, ZNF664, EPCAM, MAGI3, ATP6V1B2, CA4, RUNX1T1, DKK3, TTC28, ID1, IGIP, HLTF, B4GALT1, TMEM25, PSAP, SGK3, HHIP, HMCN1, SRM, PGM5, LYZ, CTSS, IRX2, PER1, KLHDC8B, PTPN6, IFI30, TM4SF1, CP, MYO9B, PREX2, MYH14, ANKRD50, RASA2, MPRIP, AFAP1L1, CSF1R, AIF1, FNBP1, CCSER1, NCKAP5, SQSTM1, DENND2D, TNFRSF21, AKR1B1, WLS, PGC, SPECC1L, FXYD5, ID3, ISOC1, FABP4, DAAM2, BRD3, AGR2, HCLS1, RAB11FIP2, TOR3A, OCLN, SCMH1, TM6SF1, PWWP3A, EMP3, ELL2, SEC23B, LUZP1, TRAF3IP3, CYP4B1, RAP2B, DISP1, CTSA, ARHGEF17, TNFRSF1B, PDZD8, CLIC1, TMEM33, MXRA7, SORT1, POR, RECK, FEZ1, PBX1, COBL, PARVA, KMT5B, PDCD5, TMOD1, SOX13, PDLIM2, FGFR3, CCM2L, C1orf198, SQOR, CTDSP1, CTSH, FOXP1, NFIA, SH2D3C, CD68, DOCK1, MLLT1, MAFG, AQP4, CABIN1, CTDSPL, MAX, PIM1, PSMB10, ARHGAP44, SECISBP2L, SEMA3F, CSAD, ACSS3, RIN2, NUB1, TNIP2, WIPF1, PPIL3, ATP23, TMEM176B, PIK3R1, WARS1, GSTK1, EPAS1, RPRD1A, PABPC4, EFEMP1, DEGS1, CLIC5, PID1, KLF2, SPRED1, SYNE2, OLFML2A, BACE2, SASH1, RAB11FIP3, MBP, PKIG, THSD1, SOX4, RASSF5, IKZF1, TRPC6, CAMK2G, SASH3, DST, LAMB2, C1QB, CEBPB, PLOD1, FERMT2, AADAT, ATP6V0B, TPM2, ADIRF, PLPP3, RNF114, SHANK2, PTK7, MMP28, PITPNM1, PHACTR2, PRELP, ATP11C, LIPA, ZNF462, PDK4, DUSP1, MTA1, RHOB, S100A11, GATA2, CCND1, ENAH, YAP1, CMBL, TRIM24, ABI1, CDH1, MAGI1, LRP4, PAK4, ACTR3, ABHD12, CPE, EDNRA, SEMA6A, PLEKHB2, BBLN, CYTH1, ZBTB16, LRRFIP2, GSTA3, TWF2, ANK3, PFDN2, LPL, HID1, ME1, SPARCL1, AQP5, PSENEN, CARMIL1, WWTR1, CMTM8, SIK2, APOE, BMP1, NDST1, SLC7A7, ZFP36, TCF12, IFNGR2, VEZF1, IL2RG, CADM1, RUNX3, DUSP6, CCN1, CRISPLD2, CLDN5, NFE2L2, EMC6, RNF13, G0S2, BHLHE41, SEMA3C, NKD1, PTPN1, PDE5A, GOLM1, NUCKS1, SEPTIN8, HOMER1, MECOM, SLC3A2, SH3BGRL3, STARD13, MAB21L4, VPS29, MFF, CHRDL1, TMEM245, FMNL2, PLAGL1, CD36, NR1D2, CYB561A3, SFTA2, CTSC, TNRC18, GUCY1A2, SEMA3G, SOAT1, PLEKHH2, COL6A2, TANC1, CCDC68, COTL1, GRINA, CDC42BPG, STAU2, PLS3, TEK, PHKB, FLOT2, TMTC1, SYTL2, LAMA5, ITGB6, NAGPA, WWC3, GPI, SEC11C, GARRE1, ABLIM3, TSPAN13, EMILIN2, CADM4, TRIM38, LTBP4, TAPT1, BTBD3, ARHGEF26, RHOJ, A4GALT, BGN, DMWD, TUB, UBE2J1, SFTPD, TACC2, HPGD, FNBP1L, TSPAN33, PKD2, RABGAP1L, EXTL2, STX11, COBLL1, IGFBP7, CCDC3, SS18L1, TTYH3, COL3A1, SYNPO2, FOSL2, NET1, MROH1, TIMP3, SMAD6, CDKN1C, VMP1, PLTP, COL5A2, RPN2, ENDOD1, MBOAT2, ATN1, VGLL4, PDS5B, BEX3, SVIL, AOX1, CLIC3, CIRBP, TNXB, COX4I2, CSNK1E, LGALS3, TSPAN9, ETV5, N4BP2L1, SRGN, MICAL1, PLEKHA5, THRA, ZNF362, CCT8, MIF, DAAM1, NRP2, SOX18, ATP6V1A, FUCA1, SERP1, NOSTRIN, CD14, KITLG, PLOD3, TNFRSF14, BAG2, SHB, RAB23, TPP1, UBE2E2, RAC2, RBL2, SNX30, DOCK6, FARP1, MVP, CTSB, ENPP2, HOPX, CORO1A, PKNOX2, ACE, ETV1, PLA2G4C, PAPSS1, CLASP1, SFT2D2, SERINC3, SVEP1, KANSL1L, WBP1, DOCK2, ITGA6, UBL3, HDAC7, AQP1, NCF2, ANKRD40, SIPA1L3, ZNF521, EXT2, NID1, LRRC59, ATP1B3, MANBA, CASZ1, LAPTM5, VWF, NR2F1, TBX5, CMTM4, MAPKAPK3, FAM110B, ATP9A, VGLL3, MYO1E, GPNMB, CAV1, NBN, ARHGAP21, MYO1B, NUMBL, MPP3, DCAF16, BAZ2B, SCD5, TSPAN18, TIE1, AMOTL1, TAPBP, VAMP3, PIAS3, MICAL3, CCN2, WASL, CRIM1, UBE2E3, CASKIN2, FILIP1, FER, MRC2, ZNRD2, PALS1, BCAT1, LGMN, UACA, NFIX, PHEX, LMO3, TACSTD2, PTMS, TTC19, SLC6A4, PGD, RHOF, TBC1D9, SLC44A2, EPB41L5, SH3RF1, CNOT11, CLDN18, DGKH, GNAI2, NBEAL2, SLC26A5, SCN1B, CDKN2B, LBH, EFL1, C1orf122, ATP6V0D1, PAWR, ZNF704, CDKL5, AMOTL2, NFKB2, PRKAB1, RAB5B, EPHX1, TMEM63B, FTH1, P4HA1, HSPH1, JAM2, LDB2, CIAO2A, AKR1A1, HES1, BAK1, TNFAIP1, S100A10, CAMK2N1, HEG1, CORO1C, LGALS1, KLHDC2, SLC30A1, ZHX1, NSMF, EDNRB, PCDH18, MUC1, PLCB4, LAMP1, SEPTIN9, CCDC50, RGS19, MRAP2, AUTS2, SAR1B, IDH2, EGLN1, STK17B, MYO10, BRI3, UNC13D, TNIP1, ZFYVE9, MINK1, KANK2, AGPAT3, CPEB2, C19orf33, PPP1R18, NCKAP1L, DROSHA, NUS1, RASSF8, STXBP1, ROCK2, ZBTB47, PDGFA, RMND5B, MAP3K20, TNS1, SH3BP1, KCNK3, SHANK3, DLC1, ATP2B1, CDC42BPA, PDZK1IP1, PHLDB2, BOC, NR3C1, TRIM2, DDR2, YWHAQ, USP54, NDUFS3, TSPAN3, PIK3CD, ARL8B, KCTD2, MBD2, CAV2, BAZ1A, EIF4EBP1, RGS5, HMOX2, KDM3A, TNFRSF12A, CRIP2, SIN3B, SPAG16, NR3C2, PIK3CB, NKX2-1, BEX4, MAL2, TMEM170B, SHE, RAB6B, POFUT4, CAPG, MYO5B, RNF130, RSPO2, TRABD, LANCL1, SPNS2, MACF1, VAV1, LAMA4, SLC20A1, CNKSR1, PEA15, NAV2, TMEM165, EFCC1, CLTB, TEX2, HYAL2, HYI, TMSB10, LRATD2, COL1A2, CCDC186, CYTIP, SGSH, ATP6V0C, ARPC1B, CSGALNACT1, AMT, POMGNT1, TBC1D16, PPP1R14A, COL6A6, IRX1, GTF2I, ARHGAP30, AAMDC, NAA38, MFAP3L, NADK, VIM, SMAD4, ITCH, VMA21, ATOH8, LPCAT1, PPP1R12B, SDCBP, UNC13B, LIMS2, MARCKS, PLEKHH3, CREG1, PADI2, MTSS2, LCAT, SSBP3, ARPC4, KIF1C, ABI2, CAP1, CD34, BRD8, PHF5A, MTURN, PALM2AKAP2, SOD2, CLEC14A, DOK4, EIF4A1, NPR3, YTHDC1, SPTBN1, ATP6V1C1, ARHGAP29, RAB11B, TFEB, CSGALNACT2, PSMB9, RFFL, COPE, NRP1, SLC15A3, GRB2, TPGS2, SLK, BMPR2, PRICKLE2, PIK3C2A, AHR, TRIOBP, CST6, ACACA, ID4, CEMIP2, ACSL1, LITAF, RAB8B, TOMM5, LHFPL2, CAPN2, JCAD, SH3KBP1, CERCAM, GNG2, RP2, MSRB3, NREP, CYYR1, GLI3, DENND11, DDIT3, TGFBR3, MSRA, ATP6V1H, ADARB1, C2, DHCR24, CYBB, LTBP2, STAT3, CRYAB, NDRG4, ARHGAP18, C1orf115, MYO6, POLDIP3, RGL2, SELENOP, ADH1B, FAM20C, ITGB2, UHMK1, ZNF358, BCL3, LMO7, SEC62, PPP2R5A, CXCL12, SMAD9, TBX3, MPV17, PPP1R16B, ASAP1, CNOT6, CREBBP, SURF4, DOCK9, ERBB2, ELL, ZMYND11, F11R, SLCO2B1, ALDH2, RNASE1, SYK, KIF13A, ABCA3, LRP5, PCDH12, NBEAL1, RGP1, IFT57, NCOA1, CMIP, PDGFD, UBE2L6, MICOS13, LMNA, SBSPON, FAXDC2, ARPC2, MYO1G, WTIP, CSRP1, SNRPG, USP12, PLP2, ADRB1, FBXL3, TPPP3, FAM193B, PITPNM2, LIFR, SLC34A2, B2M, CLDN7, RNF19B, SPINT2, TRAPPC2L, DDX39A, LDLRAP1, STAT1, CDYL, HECW2, DPY19L4, MRTFB, UBE2Z, CNOT12, ARHGAP6, NFIB, SLFN5, SPRY1, TIMP1, ATL2, HOXA5, RPIA, WASF3, PTPRG, CRY2, ZNRF3, ZNF532, ANKS1A, AGAP3, GNS, FGFR2, FZD4, MAP4K1, GPC3, CHST11, MAP4K2, ATP8A1, PMM1, DMD, IGF1R, EFNB2, CD44, SLIT2, MAP2, PRDX2, CYTH2, RAB5IF, LCK, HSDL2, UPP1, PRSS23, ADGRL2, S100A9, ADGRF5, OSBPL11, TSPO, MYO5A, PRPSAP1, BRD7, ICA1, KAT6B, MYLK, C9orf72, STXBP6, CHMP3, UCP2, MFSD1, PML, SCEL, CFD, KLHL8, RNF11, MAPK3, PLA2G1B, EFNA1, DMXL2, SLC43A2, ATOX1, PHLPP1, RARA, ITM2A, MDM2, PARD3B, RABGAP1, ALDH1A1, ANXA7, SGCB, PKM, OGN, ENO1, CXCR4, RGS7BP, USB1, DDAH2, ACTN1, NSG1, ITPKB, NPR1, RMND5A, CTSZ, LAMTOR4, SGPL1, ATXN1L, DAB2IP, RBMS3, SMAD5, S100A14, AHCYL2, IFT88, EGFR, BRD10, MAFB, AGRN, PLK2, MTDH, PTPRK, MEIS2, ARFGAP3, ANXA3, ZDHHC2, COL4A5, PDLIM1, STK10, NXN, MVB12B, ZNF608, MGP, COLEC12, CALCOCO1, CD40, NACC1, PSMA3, PDE1C, WFDC2, CD163, CHD7, RILPL2, CDH5, PRR15L, TAP1, CGNL1, SPI1, ERG, C7, GPS1, SBNO2, ITGA8, COMMD2, ATG7, CLCN7, MYRF, CIITA, JUNB, FIBIN, DOCK4, SGK1, FHL1, PEAK1, CD53, CTNNAL1, RAPH1, KRT7, NEDD4L, SFTPA1, PPFIBP1, TOM1, VAC14, BCL10, EGR1, OAZ2, ARPC5, EPB41L4B, SLC22A23, NDRG2, TXNRD1, NMI, YKT6, LCP1, PTPRB, GPRC5B, KDR, MAP2K3, EI24, CARD19, PBX2, SCNN1A, CRBN, ZNF436, PTPN21, NUMA1, AXL, RUFY3, ZNRF2, HSPB8, SELENOH, SULT1A1, TNS2, NINJ1, COL6A3, PDXK, NEK6, CCM2, SWT1, ATP6V0E1, MS4A7, ST8SIA4, NHLRC2, SERPINB6, BASP1, NDRG1, NEBL, SGCE, MYOF, ZDHHC20, TFDP2, VASH1, RHOG, MEIS1, OTUD7B, SGMS2, PON2, PLXNB1, COPG1, PTPN14, COL1A1, GRAMD1A, KIAA0930, ELF3, RHOBTB3, TAP2, ASPH, NCKAP1, ABR, AGER, ANGPT1, KCNAB2, IL18BP, PLXNC1, PRDM1, PRKCA, PTPRM, C5, SH3BP4, CCDC92, TNNC1, PRSS8, INKA1, ADGRL4, LRRC8A, SNTB1, EMP2, CD52, KLHL24, PURA, NR2F6, CADPS2, IP6K2, AP1M1, ARHGAP23, FBXW4, LIMCH1, SDC2, ZDHHC1, DHX58, MIB1, REV1, SEMA3E, CSK, RAMP2, EGFL7, LAMP3, NR2F2, RAPGEF5, MET, FXYD1, PLD3, ZBTB44, SRSF9, ZFYVE16, ITGA3, DRAM2, CCDC80, NDUFV2, EHBP1L1, TSHZ1, C14orf132, LRIG1, LAMB3, ARHGEF15, NPC1, MCTP1, PLA2G4B, ATP6V0A1, RNPC3, GRK5, RAB3D, GPR137B, ZBED1, ADAM17, PFN1, STING1, PRKG1, ERRFI1, MYH11, ZBTB33, MPEG1, CGN, CD2AP, PM20D2, S100A16, MAGEH1, PLEKHO1, FTL, SMARCA1, DPT, ARPC1A, INPP5D, ALCAM, HPN, RBFOX2, TMEM204, SENP6, ARHGAP35, NOTCH3, C16orf89, TCF4, GOSR2, S100A13, ABCD3, GNAQ, ADRB2, ITGAX, MAN2B1, LSS, AHNAK2, ADAMTS8, PERP, SELENOS, CPQ, PCGF2, WWC2, TALDO1, MMP14, NECTIN3, DYNLL2, ETV6, EED, TNS3, FAM177A1, FMO2, TAOK2, TDRP, BMP4, DDR1, TCIM, CTSK, FBLN5, KIAA0513, ZNF385B, SMAD3, CFL2, OGG1, EVI2B, EXT1, ARPC3, MYO1C, LTB, PMEPA1, DNMT3A, FCGRT, SNRK, PRKCZ, IRX5, M6PR, KLF3, CASK, ANOS1, DUSP22, PTK2, MINDY2, EPB41L3, LMCD1, MYH10, SEPTIN10, OSTF1, ERG28, LMOD1, HEXB, CTTN, H2AZ1, ALAS1, DAG1, SETBP1, FBP1, ZNF219, RNF144B, SMAP2, TNFSF10, SH2D3A, PIK3AP1, PKD1, BHLHE40, DZIP1, GIMAP7, PSMA7, ARHGEF12, LYN, TEF, MFAP4, SEC24A, EVC, EPS8L2, IL10RB, IGFBP4, PPP4C, ANXA4, SHPRH, ATP9B, SLC35F5, NUDT22, CPM, ALDH9A1, RABGGTB, TCF7L2, RGCC, DDX17, SMPD1, FCHSD2, CAVIN2, MAN2B2, C1QC, PARD3, DPYD, SPTAN1, IGFBP2, RASSF2, MYD88, CTNNB1, TBC1D10A, DIXDC1, SIGIRR, RAB1A, PFKFB3, HDGFL3, HSPA12B, VAMP2, ST6GALNAC5, ITGB4, P4HA2, MME, SSBP2, TBX4, MBIP, IL1R1, ITGA9, NPDC1, AGTRAP, ESAM, NR4A1, CTNND1, HK1, MIDEAS, TMEM125, HMBOX1, LAPTM4B, CYP27A1, CYSTM1, BCAM, MCC, CCDC69, PTOV1, CDK14, PCDH17, VCL, TANK, NOVA2, RAB13, NFKBIA
